Source: Rummagene, which extracts columns of genes from supplementary tables. Genes are given as human symbols even where the study used another organism, and not in the table's order.

Genes (18): USP5, USP14, USP11, USP10, USP40, USP4, USP25, USP7, UCHL5, USP15, USP47, USP32, USP6, UCHL3, TLR4, USP13, USP21, OTUB1
Column: v1.xml-Table_1-Name

Paper: PMC6368258
